Source: Rummagene, which extracts columns of genes from supplementary tables. Genes are given as human symbols even where the study used another organism, and not in the table's order.

Genes (24): ARID1B KHDRBS3 EGFL6 RBBP8 PENK ZNF385D KLHL3 ARHGEF10L DENND1B USP6NL EYS SNAP47 CDH2 FAM53A FRMPD4 EHD4 GABRB2 CLMP BHLHE22 CD164 OTUD4 UBE2E2 NPVF GFPT2
Column: 12864_2021_Article_7668.nxml--Candidate_gene
Caption: five genes was consistent with the feeding behavior traits collected in this study (Table **4**)  Candidate gene QTL informationDENND1BARHGEF10LGABRB2UBE2E2FAM53A

Genes (5): UBE2E2 DENND1B FAM53A ARHGEF10L GABRB2
Column: 12864_2021_Article_7668.nxml--Gene
Caption: five genes was consistent with the feeding behavior traits collected in this study (Table **4**)  Candidate gene QTL informationDENND1BARHGEF10LGABRB2UBE2E2FAM53A

Paper: PMC8106866
